Paper: PMC13570343
Gene lists read by software from the paper's tables and supplementary files (Rummagene). Names were converted to human gene symbols, whatever the organism studied; row order is not kept.

Column: v1.xml-Table_2-Gene
Genes (5): GAPDH, IL10, IL17A, IL6, LOC102723407
